Gene lists read by software from the paper's tables and supplementary files (Rummagene). Names were converted to human gene symbols, whatever the organism studied; row order is not kept.

Genes (972): FCGR2A, RGS2, CD80, RASGRF2, ATP6AP2, BRK1, TLR4, NCKAP1, IL2, ING3, B3GNT4, C1QC, ACTR2, F2RL1, ARPC3, HSPA8, NOS3, SLCO1B1, MAP2K2, TAS2R43, CHRM1, GRP, FOXO1, KISS1R, FGA, PNPLA2, SRGN, MAPK1, CD40, CXCL16, SDC3, RUVBL2, TXN, ARHGEF11, MASP1, COL1A1, ANGPT1, CCL19, AR, SEC61A1, FGF2, ITSN1, SIRPG, APOC2, B3GLCT, CYSLTR2, MYH2, KDR, C3, HEBP1, SAP18, CD4, AVP, PRKCA, ESR1, EDN2, ARHGEF17, SHC1, GNAS, PDGFB, VEGFB, IRF8, SEC13, PLCB3, POFUT2, CD55, CD59, ITGA2, PRKAR2B, CCT7, S100A9, TEK, TFPI, CD28, ITM2B, GNA11, CCR9, CCR6, GPR132, GNRHR, ITGB1, CCT6A, CXCL12, FFAR1, PDIA4, IL2RB, HCK, MCHR2, GPER1, STK38, ATF2, MYC, GNAI1, CIITA, CFHR1, PROKR1, CCR4, BDKRB1, APOA4, FLT4, TBL1XR1, OPRK1, FOXA1, GNAO1, ADCY4, VPS72, FGR, RHOT2, NCOA6, CDH1, PLCG1, NCK1, IRF9, GPR18, PTGDR2, ADRA1D, SCD5, PLAUR, TGM2, SDC4, CCL2, CXCL3, LEFTY2, OXT, STAT3, CCR5, GCG, TUBA1A, SERPINF2, S1PR2, LRP8, CCR10, KIR2DL4, HTR1A, LRAT, CCL11, PROS1, GPC5, HELZ2, IGF2, CCK, OPN4, SEMG1, NMUR2, SMARCD3, PLCB1, TJP1, ERAP1, VSIG4, ARHGEF7, KERA, MYO10, LCAT, CCT2, NGEF, MMP1, MCHR1, PFDN1, IRF6, LTF, OPRM1, HSPA5, MAGOH, EEF1A1, F2R, ABCA1, TAS2R16, FGD2, C8A, RAC1, ICAM1, EDN3, ADCY3, F2RL2, KAT2B, KLRD1, CR1, GPC2, THBS3, OAS3, TCP1, SUCNR1, ARHGEF4, TUBB6, CASP3, C8G, QRFPR, TAS2R60, HTR1F, FGD4, FCGRT, GRM5, GAPDH, STAT1, TYROBP, PFDN5, RAC2, CRK, C1QB, GPR17, FGD3, CORO1C, ITGA7, DMD, C9, IL1B, APOA2, CORO1A, DDX41, ST3GAL6, NR2F2, PRKAR1B, MR1, VAV1, IRF2, ODAM, S1PR5, HRH4, ADRB2, KAT5, TAC1, SEC23A, FPR2, DNM1, LIPC, SRC, CFB, TAC3, PTGER3, C4B, C1S, MYH9, GBP1, CXCR3, CD247, GPC3, PTAFR, TRH, ITGA9, ADRA2C, VEGFA, GP9, VWF, RGS1, RHOU, CD3G, GPC6, SPARC, TUB, JUN, SEC24C, ABCC3, MAPK14, PYY, THBD, NFKB1, F13A1, TAS2R5, HLA-G, SLCO1B3, P2RY6, FGG, MYH7B, ACTN4, F3, ARPC1A, CD81, COL5A3, MYO1E, WIPF1, CD3E, ADCY1, PTX3, ADAMTSL1, TUBB4A, FURIN, WASF3, GGCX, SEC24B, HMGB1, ITGA8, CCR3, HLA-DRB1, TMIGD3, PRELP, LNPEP, VAV3, TSPO, ITIH4, CAP2, MMP9, GNRH1, XCR1, SMARCC2, ARHGDIB, OASL, HRAS, MYH11, MAP2K1, RAP1B, SPP1, MTNR1A, GNA15, ST3GAL2, RHOA, OGN, PPP1CC, ADAMTS13, GPRC6A, CTNNB1, ACAN, ITGB7, B2M, LGALS3, FFAR2, FN1, GNGT1, GRM8, LY96, NTSR1, CHRM3, LTB4R2, CFD, LCP2, SDC1, CCR7, TAS2R42, CXCL6, CXCL10, HLA-A, MYH15, SYK, CFHR5, P2RY10, CHD9, P4HB, UTS2, FFAR3, ERAP2, CLEC3B, GALR3, C4BPA, MYH1, CFH, HSP90B1, DERL2, TGFB1, F12, GRM2, PLD2, MYD88, SLC27A5, CD46, ST3GAL4, PENK, ADRA2A, ACE2, PDGFA, CCT8, PROK1, ITGAX, FABP6, CAT, DDX54, LTBP1, MFGE8, GRM6, ACE, NMB, WIPF2, GPC1, PMCH, MYL12B, PTK2, CHRM5, ITGB2, TACR1, MB, TACR3, SSTR2, PDIA3, PAG1, CXCR4, EDNRA, CHST2, P2RY12, C3AR1, GTF3A, ARHGEF6, TRIM59, APCS, CRP, COL11A1, MERTK, MLNR, FMOD, SERPINA1, LPAR3, PPARA, HSPG2, TGFBI, CD36, CD86, TNFAIP6, JUND, VAV2, KCTD10, F13B, PCOLCE, CCL27, RHOV, NF1, RGS20, ARHGDIA, ARPC5, CD79A, AP2M1, GRM4, PFN1, ACTL6A, SERPINC1, MASP2, SAA1, PF4V1, CD8A, HPX, FYN, OBSCN, IRF1, KLK4, NTS, AXIN1, PML, ACTB, MRGBP, CYSLTR1, SDC2, CANX, CHRM2, SOS2, B3GNT7, HIF1A, IGF1R, CHRM4, SLC35D2, CFTR, ADCY2, ERVW-1, CFL2, SSTR1, KALRN, GTF2A1, CUBN, SSTR5, ACTN2, THBS2, UTS2B, NCKIPSD, C8B, RXFP4, S1PR4, GTF2F1, MCF2L, CHST6, SP100, ITGA6, ADRA1B, SREBF2, RHOG, PROCR, RHOQ, SMARCE1, B4GAT1, RGS4, TGFB3, NPW, RHOH, APOB, SST, CD93, CCT4, AGTR1, CARM1, B3GNT2, SERPINE1, GRAP2, GAL, EGF, P2RY2, OGT, CTSZ, CD1D, P2RY1, ITGB6, SEC31A, PROC, LILRB2, IL6, TIAM2, GNRH2, OPRL1, ADCY7, NPBWR2, SERPINA5, LPL, CCT5, APOF, HLA-DRB5, CXCR5, CTSD, PXN, HFE, MCF2, P2RY14, POMC, CETP, HTR2C, MORF4L1, TACR2, YEATS4, FPR3, APOE, CXCL9, WIPF3, ARHGDIG, P2RY4, CXCR2, PCSK9, PLG, AKAP13, GPR55, KNG1, RHOB, FPR1, IL2RG, CCT3, MTNR1B, HCRT, PFDN4, BCL2, TIRAP, ACTN1, OXER1, PRKACB, MMP14, C5, NPFF, ITGA4, GSN, CCL25, IRF5, RAP1A, ADCY5, XCL2, S100A8, CFHR4, GTF2B, NMUR1, GNAQ, AMBP, IQGAP1, FGB, CXCL2, RAF1, IGF1, C1QBP, GTF2E1, CR2, RGS19, ERLEC1, S1PR1, ARHGEF2, CHST1, MEAF6, MYH6, ARPC2, NPPA, UBC, CD209, DMAP1, GRB2, ABL1, NPB, TAS2R4, DECR1, C4BPB, CCR8, EP400, EDN1, TIMP2, MTTP, VHL, GBP2, PRKCD, GRPR, CXCL11, CDC42, F11, C6, CYCS, ABI1, KLRC2, OAS1, OPRD1, TF, CCR2, FOXA3, IRF4, MIS12, YWHAZ, CST3, TRIO, IAPP, PLCB2, PF4, SEC24D, RXFP3, ANPEP, ALB, APP, LUM, GAB1, P2RY13, DCN, GRK2, DERL1, OLR1, DRD3, HTR1E, ITGAD, C7, NPHS1, SMARCB1, LPAR2, RELA, RGS7, CXCR1, IRF3, SERPING1, SMARCD1, ADCY8, CXCL13, DVL1, DRD2, SEC24A, GAS6, ARHGEF12, MYH4, TRHR, PIP5K1B, PDYN, HCAR2, ITGAM, ITGA2B, CMA1, NCAM1, TGFB2, GPR68, UTS2R, MYH7, SAR1B, COL5A1, FGD1, LRP1, MMRN1, IFITM1, CLU, COL18A1, OAS2, REN, C5AR1, NET1, GHSR, RHOD, GP1BB, MSR1, OMD, PLEKHG5, COL1A2, VEGFD, ITGAV, CTSS, F9, ZNF85, ARHGEF3, PROKR2, SLCO1A2, HRH1, APLNR, ID1, ARHGEF16, COL7A1, SP1, CNR1, TUBA4A, ACKR3, VCAM1, PRKACA, GIT1, MYH8, RGS18, CXCL5, F2RL3, C1QA, SMAD3, PRDM10, APOA1, KISS1, GAB2, CCL20, RHOBTB2, GCGR, OXTR, HLA-B, PFN4, THBS1, AKT1, NCOA1, LPAR5, AGRN, CLEC4M, SKIL, PTGFR, ARRB1, TAS2R40, LRP2, ADAMTSL4, LGMN, ACTG1, ITGA5, MYH13, CCKAR, GRK5, LAT, HRH3, S1PR3, COL4A1, TRRAP, NPFFR2, HLA-C, IGLL5, CD8B, ARPC1B, HTR5A, CCKBR, ADORA1, SNCA, IFNB1, GRM7, PRKAR2A, PPP2R5D, ARID1A, APOA5, BCAR1, ADRA1A, KLRC1, ANXA1, A2M, TLN1, LPAR1, MAP2K3, RGS10, PTK2B, C4A, TAS2R39, MYH14, EZR, ESR2, GALR1, NHERF1, SMAD4, LDLRAP1, NPS, IGFBP5, LYZ, LEP, AVPR1A, CBL, TUBB1, ELANE, PRKCQ, SIRPA, IFI30, ADCY9, PLAT, JAG1, PFN2, GRM1, LDLR, ITGA3, RHOT1, ADCY6, MME, EDNRB, MT2A, NPY2R, TAS2R3, IL2RA, LPA, ACTR3, TTR, PLAU, GNAI3, ENPEP, WASF1, HTR2B, PPP1CA, CFHR3, OXGR1, RUVBL1, CCR1, SOS1, PNOC, F7, F5, PROK2, PPP1CB, F10, CSK, B3GNT3, TAS2R1, RGS14, WDTC1, NMU, KLKB1, CXCR6, TBL1X, ARF6, MAP2K6, GNAT3, ADAMTS7, RHOBTB1, TUBB4B, ECT2, NPSR1, CFI, RBP1, MORF4L2, CALR, EPC1, PTPN1, NMS, TIAM1, NTSR2, PFDN2, KMT2E, MMP2, BRD8, OS9, GNG2, NPFFR1, MED1, ACTA1, IRS1, LPAR6, TGS1, LCK, NPY5R, ADAMTS5, EOMES, SSTR4, GC, TUBB2B, PLD1, TNNI3, USP13, WASL, CD3D, MYO1C, HCFC1, RAC3, AGTR2, ST3GAL3, GPC4, HCAR3, PRKACG, NCOA2, HNF1A, SLC10A1, CFP, WDR1, DSTN, MLN, ZAP70, GP1BA, APOC3, CXCL8, THBS4, CREBBP, TIMP1, CALCA, PPY, BAIAP2, KLK3, AGT, TFRC, HTR1B, ABR, PRL, GNA14, IGF2BP1, ALDOA, NPY1R, CCL28, F2, LRP6, CD44, PIK3CA, GPR4, PTPN11, HCRTR1, CD47, TP53, RHOF, PRKAR1A, HSP90AB1, RHOJ, PPBP, PTGER1, NR3C1, NPY, CFL1, CCL21, TNIK, TUBB2A, ATXN3, DRD4, PIP5K1A, COG2, CHST5, CPA3, CD19, GDI2, HTR2A, CXCL1, LTB4R, RBP2, HCRTR2, CNR2, NPBWR1, XCL1, PTPN12, CASR, ARHGEF18, CTSG, RHOC, NMBR, TAS2R41, GRM3, SLC10A2, ARHGEF25, NFKBIA, FRAT1, RGS6, VCP, INS, FOS, TMSB4X, IRF7, QRFP, TBXA2R, GALR2, SERPINF1, KLRC4, GPR65, CEBPB, TUBA1C, MYH10, APBB1IP, SMARCC1, HRG, AP2A1
Column: 41598_2019_39067_MOESM8_ESM.xlsx-Supplementary_Table_8_Arora_et-Unnamed_1
Caption: formed a secluded module with limited number of interactions (Supplementary Fig. 9, Supplementary Table **7**)  Supplementary Table 7

Genes (8): C3, ACTB, VWF, S100A9, AZGP1, SERPINA3, S100A8, C5
Column: 41598_2019_39067_MOESM4_ESM.xlsx-Sheet1-Unnamed_2
Caption: myeloid cells such as macrophages, dendritic cells, and granulocytes thus creating an altered tumor-driven macroenvironment1**3**  Supplementary Table 3

Genes (39): C9, PF4, PGLYRP2, LUM, C5, LRG1, GSN, ITIH3, AZGP1, GC, VWF, HRG, FN1, THBS1, C1QB, F10, SERPINA3, AFM, AHSG, AGT, PI16, C4BPA, PPBP, ITIH4, SERPING1, CRP, APOA4, ACTB, SERPINC1, S100A9, C1QA, B2M, APOB, PRG4, C3, SERPINF1, SERPINA4, C4A, S100A8
Column: 41598_2019_39067_MOESM2_ESM.xlsx-Supplementary_Table_1B-Unnamed_2
Caption: two unique peptides to have differential abundance between control and GBM sera (Supplementary Table **1A,B**)  Supplementary Table 1

Genes (7): ACTB, S100A9, C4BPA, S100A8, LRG1, SERPINA3, C3
Column: 41598_2019_39067_MOESM5_ESM.xlsx-Sheet1-Unnamed_2
Caption: proteins in TCGA transcriptome dataset. We found a good fraction of them (8/17 is **4**)  Supplementary Table 4

Paper: PMC6391445
